Paper: PMC10923832
Source: Rummagene, which extracts columns of genes from supplementary tables. Genes are given as human symbols even where the study used another organism, and not in the table's order.

Column: 42003_2024_5977_MOESM3_ESM.xlsx-SD2-Unnamed_3
Genes (262): POLD2 FN3K PDCD5 WBP1L PDXDC1 MAML3 CERS2 TMPRSS6 GMEB1 RMI2 NMU SMIM29 SMUG1 FNDC3B PCGF3 LRMDA IGF1R MTMR3 DGAT1 ITIH4 TCF4 ZZEF1 MLXIPL PCNT HBS1L FADS2 PPP4R3A TLE1 ABCB10 SPG7 GCK PCBD1 ZNF641 MTNR1B QPCTL NAV1 SIAH2 WARS1 TMEM219 PROX1 SLC12A8 CRY2 ATP11A WDR7 APOE NOSTRIN CAMK2B HNF4A DNM3 VEGFA AUTS2 SCD5 NRXN3 CCAR2 PIEZO1 TSHZ3 NR1H3 NDUFAF6 PITPNM2 MSRA R3HDM2 FAM234A TCF7L2 TPD52 ZFP36L2 RMC1 ZNF268 CDKAL1 TFAP2B MYO5C FBXO11 RAI1 ANK1 HSD17B12 MYO9B INS GRID1 CDKL2 NPC2 SCYL1 GLS2 SLC2A4 HAUS6 MAP2K7 RREB1 GTF2I AFF3 LDHB STK11 FOXN3 DNLZ ABO KCNJ11 NEU2 DGKB WFS1 STYXL1 TP53INP1 HK1 CTRB2 RORA ZNF664 TMEM18 CYTH1 AKAP6 ZEB2 RSPO3 MACROD1 GLIS3 ETS1 MARK3 EPB41L4B EP400 CYTIP JAZF1 HMGA2 HNF1A MDGA2 SETD5 ARL15 NOTCH2 SEC16B CDKN2C EML6 GAD2 VPS13C ZBTB38 CDH1 SPTB KCNQ1 GIPR RASGRP1 FTO LMF1 TM6SF2 IGF2BP2 KLHL21 BMPR2 PNPLA3 BNIPL SIRT3 SLC30A8 FSD2 DNAH10 TMC6 FBRSL1 NUS1 PFKM TET1 PSEN1 BEND7 TSPAN8 LCORL DCAF5 STRBP FADS1 ATP2B4 LAMA1 MACF1 RGS17 ERAL1 TH ARID4A STIMATE-MUSTN1 EYA2 GPSM1 DMGDH GCKR TRIM59 UBE3C BCL2 ZNHIT3 CTTNBP2 ARPIN-AP3S2 WSCD2 SLC25A47 THADA IGF2BP3 MBNL1 ZHX3 GLP1R HERC1 SGCZ ABCC8 USP4 DGKD HACD3 ARAP1 POLR1D SPTA1 HLA-B FOXA2 G6PC2 ADCY9 CSK MTOR TBC1D22B VPS53 SLC9B1 EIF5A2 TENT5C CGREF1 SPC25 SGF29 A4GALT TET2 GRB10 HMG20A PURG QSER1 FARSA MERTK KDM2B PDZRN4 AAMP TMEM207 LINGO2 MAD1L1 HHIP CDC14A RALY PDE6C GYS2 PBX2 REEP3 BEND3 C2CD2L FAM13A PTGFRN ATXN7 ARK2N TRANK1 UBE2E2 RBM6 FHDC1 ATAD2B PEPD COBLL1 MADD ACSL1 SLC2A2 ELP1 ABCB11 CRTC1 HFE ZNF236 COPB1 PPARG BPTF SPHKAP TRAIP NKX6-3 VPS13A ADCY5 TMEM106B CFAP69 MYL7 HNF1B PTEN PRELID2 SMIM1 STEAP2
